Paper: PMC10107240 (part 6 of 8)
Gene lists read by software from the paper's tables and supplementary files (Rummagene). Names were converted to human gene symbols, whatever the organism studied; row order is not kept.

Column: JMV-95-0-s001.xlsx-Table_S3-Unnamed_24
Caption: from patients with COVID‐19, published between December 2019 and January 2021 (Supporting Information: Table **Si**)  Supporting information  Click here for additional data file
Genes (15): ANAPC1, ARID3A, ATP6V1H, BRCC3, CEP131, DSN1, NCAPG, NCAPH, NDC80, PPP2CA, PPP2R1B, PSMB5, SMC2, SMC4, TOP2A

Column: JMV-95-0-s001.xlsx-Table_S3-Unnamed_25
Caption: from patients with COVID‐19, published between December 2019 and January 2021 (Supporting Information: Table **Si**)  Supporting information  Click here for additional data file
Genes (33): ATM, CD247, CD4, CD8B, DKC1, FYN, HAUS1, HDAC2, LCK, LMNA, NPM1, PRKACA, RANGAP1, RGCC, RPA3, RPL10, RPL21, RPL23, RPL26L1, RPL28, RPLP1, RPS11, RPS15, RPS16, RPS25, RPS26, RPS4X, SUMO2, SUMO3, TMPO, TUBB, TUBB4B, UIMC1

Column: JMV-95-0-s001.xlsx-Table_S3-Unnamed_26
Caption: from patients with COVID‐19, published between December 2019 and January 2021 (Supporting Information: Table **Si**)  Supporting information  Click here for additional data file
Genes (9): H2BC15, H3C1, HSP90AB1, PSMA5, PSMA6, PSMB3, PSMB4, YWHAE, YWHAG

Column: JMV-95-0-s001.xlsx-Table_S3-Unnamed_28
Caption: from patients with COVID‐19, published between December 2019 and January 2021 (Supporting Information: Table **Si**)  Supporting information  Click here for additional data file
Genes (6): DYNC1H1, HSP90AA1, NINL, PSMA3, PSMA4, PSMB1

Column: JMV-95-0-s001.xlsx-Table_S3-Unnamed_30
Caption: from patients with COVID‐19, published between December 2019 and January 2021 (Supporting Information: Table **Si**)  Supporting information  Click here for additional data file
Genes (13): ARHGEF18, CENPC, CNTRL, MNAT1, NIPBL, NUP50, ORC3, ORC6, SEH1L, TERF2IP, TGFB1, TPR, VRK2

Column: JMV-95-0-s001.xlsx-Table_S3-Unnamed_31
Caption: from patients with COVID‐19, published between December 2019 and January 2021 (Supporting Information: Table **Si**)  Supporting information  Click here for additional data file
Genes (12): BANF1, F11R, HUS1, LIN9, PMF1, PSMB7, PSMC1, PSMC3, PSMD2, PSMD3, SKP1, YWHAB

Column: JMV-95-0-s001.xlsx-Table_S4-Supplementary_Table_S4_DEPs_reported_in_the_dataset_PXD026962_reported_by_Wang_et_al_Cell_cycle-associated_DEPs_across_the_dataset_PXD026962_and_our_study
Caption: from patients with COVID‐19, published between December 2019 and January 2021 (Supporting Information: Table **Si**)  Supporting information  Click here for additional data file
Genes (121): ACAN, ADAMDEC1, ADAMTS13, AK1, ALDH1A1, ANG, APEH, APLP1, APMAP, APOB, APP, ARMH4, B4GAT1, BLVRB, C4BPA, C4BPB, CA1, CA2, CADM1, CALU, CAMP, CAT, CCN2, CD109, CD34, CDH1, CDH11, CDH13, CDH2, CDH5, CFH, CKM, COLEC10, COLEC11, COMP, CPB2, CR1, CRTAC1, DAG1, DEFA1, DSC2, ECM1, ENO1, ENPP2, EPHA4, F11, F2, F9, FBLN1, FBLN5, FCN1, FCN2, FGA, FGB, FGG, FGL1, FSTL1, GAPDH, GP1BA, GP5, HP, HPR, IGFBP1, ITIH3, KLKB1, LCP1, LTBP1, LTF, MASP1, MGP, MMP2, MMP9, MPO, NID1, NME1, NPTXR, NRCAM, PARK7, PF4, PGK1, PKM, POSTN, PPBP, PRDX1, PRDX2, PRDX6, PROZ, PSAP, PSMA2, PTPRZ1, RAN, RNASE2, S100A4, S100A8, S100A9, SBSN, SELP, SERPINA5, SERPINC1, SERPINF2, SHBG, SLC4A1, SOD1, SPARC, SPARCL1, SPP2, SPTB, TFPI, TFRC, TGFB1, THBS4, TIMP1, TIMP2, TKT, TNC, TNXB, TREML1, TUBB2A, VCAN, VTN, YWHAE

Column: JMV-95-0-s001.xlsx-Table_S4-Unnamed_4
Caption: from patients with COVID‐19, published between December 2019 and January 2021 (Supporting Information: Table **Si**)  Supporting information  Click here for additional data file
Genes (188): A2M, ABI3BP, ACTB, ACTN1, ADAMTS13, AFM, AHSG, AK1, ALDOA, AMBP, ANTXR1, APMAP, APOA1, APOA2, APOA4, APOC2, APOC4, APOF, APOH, APOL1, APOM, ARHGDIB, ART3, ATRN, AZGP1, B2M, BLVRB, C1QA, C1RL, C1S, C4B, C8G, C9, CA1, CALR, CAT, CD109, CD163, CDH1, CDH13, CETP, CFI, CFL1, CFP, CLEC3B, CLIC1, CLU, CNTN1, CPN1, CRISP3, CTSZ, DAG1, DBH, DPEP2, DPP4, ECM1, ENO1, F11, F13A1, F2, F9, FBLN1, FCN2, FETUB, FGA, FGB, FGG, FLNA, FLT4, FN1, GC, GDI2, GPLD1, GSN, GSS, GSTO1, HABP2, HBA1, HBB, HBD, HGFAC, HPR, HRG, HSP90B1, HSPA5, HSPA8, ICAM1, IGFALS, IGFBP3, IGFBP4, IL1RAP, INHBC, ITGA2B, ITIH1, ITIH2, ITIH3, JCHAIN, KLKB1, KRT1, KRT10, KRT9, LAMP1, LBP, LCAT, LCP1, LDHA, LDHB, LRG1, LTA4H, LUM, MADCAM1, MAN2A1, MASP2, MDH1, MEGF8, MINPP1, MMRN1, MRC1, MSN, MST1, NCAM1, NID1, ORM1, ORM2, P4HB, PARK7, PCYOX1, PDIA3, PF4, PFN1, PGK1, PI16, PKM, PLEK, PLTP, PLXNB1, PNP, PON1, PON3, PPBP, PPIA, PRDX2, PRDX6, PRG4, PRKCSH, PROC, PSMA6, PTPRF, PTPRG, PTPRJ, RBP4, RTN4RL2, S100A9, SAA2, SELENOP, SELL, SERPINA11, SERPINA3, SERPINA4, SERPINA5, SERPINA6, SERPINA7, SERPINB1, SERPINC1, SERPIND1, SERPINF2, SPARC, SRGN, TAGLN2, TALDO1, TF, TFRC, THBS1, THBS4, TIMP1, TKT, TLN1, TNC, TNXB, TPI1, TTR, UMOD, VCL, VWF, WDR1, YWHAE, YWHAG, YWHAZ

Column: JMV-95-0-s001.xlsx-Table_S4-Unnamed_8
Caption: from patients with COVID‐19, published between December 2019 and January 2021 (Supporting Information: Table **Si**)  Supporting information  Click here for additional data file
Genes (81): AAAS, AKAP9, ANAPC1, ARHGEF18, ARID3A, ATP6V1H, BRCC3, CDKN1B, CENPC, CENPE, CENPF, CENPU, CEP131, CEP250, CNTRL, DHFR, DIDO1, DSN1, DYNC1H1, EIF2AK2, GINS2, GTF2F1, H2BC15, H3C1, HAUS1, HDAC3, HLA-A, HSP90AA1, HSP90AB1, IFIT1, KAT5, LEMD3, MAD1L1, MCM6, MDC1, MNAT1, MX2, NCAPG, NCAPH, NDC80, NINL, NIPBL, NSL1, NUP35, NUP50, ORC3, ORC6, PCNA, POLR2C, POLR2E, POM121C, PPP2CA, PPP2R1B, PSMA3, PSMA4, PSMA5, PSMA6, PSMB1, PSMB3, PSMB4, PSMB5, RAD9A, RBL2, RFC1, RFC4, RIGI, RPL5, RPS23, RPS27, SEH1L, SMC2, SMC4, STAT1, TERF2IP, TGFB1, TOP2A, TPR, UIMC1, VRK2, YWHAE, YWHAG

Column: JMV-95-0-s001.xlsx-Table_S4-Unnamed_9
Caption: from patients with COVID‐19, published between December 2019 and January 2021 (Supporting Information: Table **Si**)  Supporting information  Click here for additional data file
Genes (81): ACTR1A, ANAPC4, AP1M1, AP1S1, ARF1, ATM, BANF1, CD247, CD4, CD8B, CDKN1A, DKC1, EIF4A2, F11R, FKBP1A, FYN, HAUS1, HDAC1, HDAC2, HUS1, LCK, LIN9, LMNA, NPM1, NUP43, PMF1, PPP1CB, PPP2R5E, PRKACA, PSMA5, PSMA6, PSMA7, PSMB3, PSMB7, PSMC1, PSMC3, PSMC6, PSMD2, PSMD3, PSMD7, RAB1A, RAC1, RANGAP1, RGCC, RPA3, RPL10, RPL18A, RPL19, RPL21, RPL23, RPL26L1, RPL28, RPL32, RPL35A, RPLP1, RPS11, RPS12, RPS14, RPS15, RPS16, RPS25, RPS26, RPS4X, SFN, SKP1, SUMO2, SUMO3, TGFB1, TMPO, TUBA4A, TUBB, TUBB4B, TUBG1, UBA52, UBA7, UBE2D1, UIMC1, YWHAB, YWHAE, YWHAG, YWHAH

Column: JMV-95-0-s001.xlsx-Table_S4-Unnamed_14
Caption: from patients with COVID‐19, published between December 2019 and January 2021 (Supporting Information: Table **Si**)  Supporting information  Click here for additional data file
Genes (5): CALR, PSMA6, THBS1, YWHAE, YWHAG

Column: JMV-95-0-s001.xlsx-Table_S5-Unnamed_1
Caption: from patients with COVID‐19, published between December 2019 and January 2021 (Supporting Information: Table **Si**)  Supporting information  Click here for additional data file
Genes (1603): A1BG, A2ML1, ABCA1, ABCA13, ABCB9, ABCC3, ABHD16B, ABHD17A, ABO, ACCSL, ACER2, ACOX2, ACRBP, ACSS3, ACVRL1, ADAM32, ADAMTS10, ADAMTS5, ADAMTS6, ADAMTS7, ADAT3, ADCY6, ADGB, ADGRD1, ADGRF1, ADGRF5, ADGRG3, ADIRF, ADRA2A, AFF2, AGMO, AHNAK2, AHSP, AIF1L, AIFM3, AKAP19, AKR1B10, ALDH1A1, ALDH1L2, ALDOA, ALKBH7, ALOX12, ALPK3, AMER2, AMPD1, AMPH, ANG, ANK1, ANKFN1, ANKRD18A, ANKRD2, ANKRD34B, ANKRD9, ANKS4B, ANLN, ANO2, ANO9, ANTXRL, ANXA8, ANXA8L1, AP1M2, APOA1, APOBEC3A, APOBEC3B, APOBEC3H, APOC1, APOE, APOL6, APRT, AQP9, AR, ARC, ARFGEF3, ARG1, ARHGAP11A, ARHGAP18, ARHGAP23, ARHGAP4, ARHGAP42, ARHGAP6, ARHGEF12, ARHGEF35, ARHGEF4, ARL5B, ARL6IP4, ARMC3, ARNT2, ART4, ASAP2, ASB4, ASGR1, ASGR2, ASPG, ASPH, ASPNAT, ASPSCR1, ASS1, ATAD2, ATAD5, ATG9B, ATOH8, ATP2A1, ATP2B2, ATP5F1D, ATP9A, AURKA, AURKB, B3GNT8, B4GALNT2, B4GALNT4, B4GALT2, B9D1, BAMBI, BBLN, BBS10, BCAM, BCAR1, BCAS4, BCL2L14, BCL2L15, BCL7C, BEGAIN, BEND2, BEND7, BEST2, BEST3, BEX1, BHLHA15, BHLHE41, BIRC5, BIRC7, BIVM-ERCC5, BMAL2, BMP4, BMX, BOLA2, BOP1, BPGM, BPI, BRAT1, BRCA1, BRCA2, BRICD5, BUB1, BUB1B, C10orf53, C11orf87, C12orf56, C12orf57, C12orf75, C16orf86, C16orf96, C19orf33, C19orf73, C19orf84, C1QA, C1QTNF9, C1orf159, C1orf198, C20orf202, C21orf58, C22orf42, C2CD4A, C2orf81, C6orf132, CA1, CA12, CA3, CABLES1, CABP1, CABP5, CACNA1A, CACNG6, CADM1, CADPS2, CALD1, CALHM5, CALML6, CALN1, CALY, CAMSAP3, CAPN11, CAPN13, CAPS, CARD10, CARD9, CATIP, CAV1, CAV2, CAVIN1, CAVIN3, CAVIN4, CBR3, CCDC124, CCDC184, CCDC187, CCDC73, CCDC85B, CCER2, CCL16, CCL25, CCM2L, CCNA1, CCNB1, CCNB2, CCNE1, CCNE2, CD109, CD163, CD177, CD200R1L, CD209, CD24, CD248, CD274, CD300LG, CD5L, CD63, CD7, CDC14B, CDC25A, CDC25C, CDC42EP1, CDC42EP2, CDC45, CDC6, CDC7, CDCA2, CDCA3, CDCA5, CDCA7L, CDH13, CDH2, CDH6, CDHR5, CDK1, CDKN1C, CDKN2A, CDKN3, CDR2L, CDT1, CEACAM5, CEACAM6, CEACAM8, CENPA, CENPE, CENPI, CENPK, CENPM, CENPN, CENPW, CEP128, CEP55, CETP, CFAP43, CFAP46, CFAP54, CFAP58, CFAP69, CFAP77, CFAP97D1, CFD, CFP, CHAC1, CHADL, CHCHD5, CHEK1, CHLSN, CHMP4C, CHRDL1, CHRNA2, CHRNA5, CHST1, CHST6, CHST8, CIMAP1B, CIT, CKB, CKLF-CMTM1, CLCN1, CLDN10, CLDN5, CLEC10A, CLEC18B, CLEC1B, CLEC2L, CLEC4G, CLMB, CLRN3, CLU, CLVS1, CNFN, CNGB1, CNKSR3, CNN1, CNTF, CNTNAP3, CNTNAP3B, COBL, COBLL1, COL10A1, COL17A1, COL18A1, COL1A2, COL22A1, COL26A1, COL27A1, COL28A1, COL4A1, COL4A2, COL4A4, COL5A3, CORO7, CPA5, CPNE5, CPT1C, CPXM2, CRB2, CREB3L1, CREB3L3, CREM, CRIP1, CRIP2, CRISP2, CRISP3, CRISPLD1, CROCC2, CRYBA4, CRYBB2, CRYM, CSNK2A3, CTAGE15, CTAGE8, CTH, CTHRC1, CTNNAL1, CTSA, CTSD, CTSG, CX3CL1, CXCL13, CXCL14, CYB5R2, CYBA, CYP11A1, CYP19A1, CYP1A1, CYP26A1, CYP2C19, CYP2C8, CYP2C9, CYP2W1, CYP4F2, CYP4F22, CYP4F8, CYP7A1, CYSLTR2, DAAM2, DBNDD1, DCAF12, DCANP1, DCC, DCHS1, DCLK2, DCLK3, DCX, DDN, DDX25, DECR2, DEFA1, DEFA1B, DEFA3, DEFA4, DEFA5, DEFB1, DEGS2, DENND2A, DENND5B, DENND6B, DEPDC1B, DEPP1, DERL3, DGCR6L, DGKH, DGKK, DHH, DHRS2, DIAPH3, DIO2, DIRAS2, DKK1, DLGAP2, DLGAP5, DLL3, DMC1, DMKN, DNA2, DNAH10, DNAH11, DNAH2, DNAH8, DNAJC12, DNAJC5B, DNM1, DOC2B, DOCK1, DOHH, DOK7, DPEP1, DPM3, DPYS, DRC7, DRICH1, DSC1, DSC3, DSCC1, DSG2, DTL, DUOX2, DUSP4, DYNC1I1, DYSF, DYTN, DZIP1, E2F1, E2F7, E2F8, EBI3, EDNRB, EEF1A2, EEF1D, EGF, EHD2, ELOB, ELOVL4, ELOVL7, EME1, EMID1, EMP1, EMP2, ENG, ENHO, ENKUR, EPAS1, EPB41L4B, EPB42, EPDR1, EPPIN, EPPK1, EPSTI1, ERCC6L, ERG, ERICH3, ERN2, ERRFI1, ESAM, ESCO2, ESPL1, ETV2, ETV3L, ETV7, EXD3, EXO1, EXOC3L2, EXOSC4, EXOSC5, EYA2, EYS, F2RL3, FA2H, FAAH, FABP4, FAH, FAIM2, FAM111B, FAM124A, FAM149A, FAM170B, FAM20A, FAM20C, FAM221B, FANCI, FAT3, FAT4, FAXC, FBN1, FBP1, FBXL13, FBXL15, FBXL8, FBXO16, FBXO30, FBXO39, FBXO43, FBXO5, FBXW9, FCER2, FCRL4, FCRL5, FECH, FEN1, FFAR2, FFAR3, FGF13, FHL2, FKBP10, FKBP6, FKBP8, FLNC, FLRT2, FLT3, FLT3LG, FLYWCH2, FMN1, FNDC10, FNDC11, FOLR2, FOLR3, FOXB1, FOXD4L5, FOXH1, FOXM1, FREM1, FREM2, FRK, FRMD3, FUOM, FUT6, FUT7, FUT9, FXYD1, FXYD5, FXYD7, FZD5, GABRE, GABRG3, GADD45GIP1, GAL3ST4, GALM, GALNT18, GAREM1, GARIN1A, GARIN5A, GAS2L1, GBGT1, GBP4, GBP6, GCAT, GCNT3, GFI1B, GFRA2, GGH, GGN, GGTLC1, GGTLC2, GIMAP8, GINS1, GINS2, GINS4, GIPC3, GJB5, GJC1, GLDC, GLDN, GLI1, GLI4, GLP1R, GLTPD2, GMNN, GNA14, GNAZ, GNB1L, GNG11, GOLGA8Q, GP1BA, GP2, GP6, GP9, GPAA1, GPC5, GPER1, GPR132, GPR137C, GPR162, GPR174, GPR179, GPR18, GPR20, GPR63, GPR75, GPRC5D, GPSM1, GPT, GPT2, GRAP, GRB7, GREM1, GRIK5, GRIN2A, GRIN2B, GRIN3B, GRK1, GRM4, GRTP1, GSDMC, GSG1L, GSTA1, GSTP1, GTSE1, GUCY1B1, GZMM, HAGHL, HAPLN3, HASPIN, HBA1, HBA2, HBB, HBD, HBG2, HBM, HBQ1, HCAR2, HCAR3, HELB, HELLS, HEMGN, HEPACAM2, HERC6, HES1, HESX1, HJURP, HKDC1, HLA-DQA2, HLA-DQB2, HMCN1, HMGA2, HMGB3, HMMR, HNF4A, HOXB7, HR, HSD17B14, HSD3B7, HSP90B1, HSPA12B, HSPA1A, HSPA1B, HSPB1, HSPB6, HTR1F, HTR2A, HTRA1, HUNK, HYDIN, IER5L, IFI27, IFI27L1, IFI44, IFIH1, IFIT1, IFIT1B, IFIT2, IFIT3, IFIT5, IFITM10, IFITM3, IGF1, IGF2BP3, IGFBP2, IGFBP6, IGFL2, IGFL4, IGLL5, IL17REL, IL23A, IL34, IL40, ILDR2, INA, INAFM1, INHBA, INHBC, IRAK2, IRF4, ISLR2, ITGA2, ITGA2B, ITGA7, ITGA8, ITGA9, ITGB3, ITGB5, ITGB8, ITIH5, JAM3, JCAD, JCHAIN, JOSD2, JPH2, JSRP1, JUNB, KANK4, KAZALD1, KAZN, KCNA5, KCNC1, KCND1, KCNG1, KCNG2, KCNJ1, KCNJ4, KCNJ6, KCNK10, KCNK17, KCNQ5, KCP, KCTD14, KDELR3, KEL, KIAA1549, KIAA1614, KIAA1755, KIAA1958, KIF11, KIF18A, KIF18B, KIF23, KIF24, KIF4A, KIF6, KIFC1, KIR2DS4, KISS1R, KLB, KLC3, KLF1, KLF14, KLF5, KLHL14, KLK14, KLRC4, KLRK1, KNDC1, KNL1, KREMEN1, KREMEN2, KRT7, KRT8, KRT80, KRT81, KRT86, KY, LAMA3, LAMA4, LAMB4, LANCL3, LAPTM4B, LAX1, LCA5, LCN2, LDHD, LDLR, LEFTY2, LENG9, LEP, LETM2, LGALS1, LHFPL6, LIF, LIFR, LILRA4, LILRB4, LIME1, LIMS2, LMAN1, LMX1B, LONRF3, LPAR4, LPIN3, LPO, LRIG3, LRIT2, LRP4, LRRC24, LRRC36, LRRC56, LRRC74B, LRRN3, LRTM2, LSMEM1, LTB, LTBP1, LURAP1L, LUZP2, LY6E, LY6G6C, LY6G6F, LYNX1, LYPD2, LYPD3, LYVE1, MACC1, MAFB, MAGEB10, MAL, MALRD1, MAMDC2, MANEA, MAOA, MAOB, MAP1S, MAP3K15, MAP3K7CL, MAPK11, MAPK12, MARCO, MAS1, MATK, MATN2, MBD3, MBLAC2, MCEMP1, MCHR2, MCM10, MCM4, MCM6, MCRIP1, MCRIP2, MED12L, MEIOC, MEIS2, MEIS3, MELK, MEP1B, MET, METRN, METRNL, METTL26, MGAM2, MGAT3, MGAT4C, MGMT, MIF, MIXL1, MKI67, MLNR, MLXIPL, MMD, MME, MMP17, MMP2, MMP27, MMP8, MMP9, MNS1, MOSPD3, MOXD1, MPDZ, MPG, MPIG6B, MPO, MRAP2, MRGPRX2, MRPL41, MS4A3, MS4A4A, MSRB3, MSTN, MT1E, MT1G, MT2A, MTFR2, MTURN, MUC16, MUC19, MUC5B, MUC6, MX1, MYB, MYBL2, MYBPHL, MYCT1, MYDGF, MYL4, MYL6B, MYL9, MYLK, MYLK2, MYLK3, MYO1D, MYO3B, MYO5B, MYOM2, MYOZ3, MYRFL, MYT1, MYZAP, MZT2B, NAB2, NALF2, NANOG, NAPRT, NAPSA, NAT8, NAV2, NAV3, NBPF20, NCAM2, NCAPG, NCCRP1, NCOA7, NCR3LG1, NDC80, NDUFB7, NDUFC2-KCTD14, NDUFS7, NEBL, NEIL3, NEK2, NET1, NEURL1, NFIB, NHERF2, NHS, NICOL1, NID2, NKAIN2, NLRP14, NLRP4, NLRP8, NME1, NME3, NNMT, NODAL, NOG, NOP53, NOS1, NOSTRIN, NOTCH3, NOX5, NOXA1, NPAP1, NPBWR1, NPC1L1, NPDC1, NPHS1, NR2E3, NR4A1, NR4A3, NR5A2, NRARP, NRCAM, NRG4, NRGN, NRXN2, NRXN3, NTRK3, NUBP2, NUCB1, NUDT14, NUDT22, NUGGC, NUPR1, NUSAP1, NWD1, OAS1, OAS2, OAS3, OASL, OGDHL, OIP5, OIT3, OLAH, OLFM1, OLFM4, OLFML2A, OLR1, ONECUT3, OPRK1, OR2A4, OR2B2, OR2B6, OR2H2, OR52I1, OR52K1, OR6K3, OR6N1, ORC6, OSBP2, OSBPL10, OSGIN1, OSM, OTOGL, OXCT2, P3H3, PAGE2B, PAGE5, PALM, PARP14, PARPBP, PAXX, PBK, PCDH17, PCDHA4, PCLAF, PCSK1N, PCSK4, PCYT1B, PDE1C, PDE2A, PDE3A, PDE5A, PDGFA, PDIA4, PEAR1, PGA4, PGA5, PGLS, PGLYRP1, PGRMC1, PHACTR3, PHGDH, PHKA1, PHYHD1, PI16, PI3, PIDD1, PIERCE2, PIEZO2, PIF1, PIMREG, PIR, PKHD1L1, PKIB, PKMYT1, PKP3, PLA2G4D, PLA2G4F, PLA2G7, PLBD1, PLCB4, PLCXD2, PLD4, PLEK2, PLEKHA4, PLEKHH3, PLEKHS1, PLIN4, PLK1, PLK4, PLOD2, PLPP7, PLS1, PLS3, PLSCR4, PLXNB3, PMP22, PNCK, PNMA6A, PNMA8A, PNMA8B, PNMT, PNPLA7, POLE2, POLQ, POLR2L, POMK, POPDC1, POU2AF1, POU4F1, PP2D1, PPAN-P2RY11, PPDPF, PPP1R14A, PPP1R17, PPP3R2, PPP4R4, PRC1, PRDM7, PRDX4, PREX2, PRKAR2B, PRKD1, PRKG1, PRLHR, PRR15, PRR22, PRR36, PRRG4, PRRT1, PRRT4, PRSS21, PRSS27, PRSS3, PRSS33, PRSS35, PRTFDC1, PRTN3, PSAT1, PSD, PSD2, PSG11, PSMB10, PSPN, PTCHD1, PTCHD4, PTCRA, PTGIS, PTGR1, PTGS1, PTH2R, PTPN3, PTPRCAP, PTPRG, PTPRN, PYCR1, QTRT1, RAB17, RAB27B, RAB39A, RAB3IL1, RABEP2, RAD51, RAD51AP1, RADIL, RAPGEF4, RAPGEF5, RASD1, RASIP1, RASSF7, RBAK-RBAKDN, RBKS, RBPMS2, RCN3, RCVRN, RD3L, RDH12, REEP1, REX1BD, RFPL4AL1, RGL3, RGMA, RGS13, RGS16, RGS6, RHAG, RHBDF1, RHBDL3, RHOBTB1, RHPN1, RIMS2, RIN1, RIPK4, RIPOR3, RMI2, RNASE1, RNASE2, RNASE3, RND1, RNF152, RNF208, RNF213, RNF39, RNH1, ROBO3, ROBO4, ROR2, ROS1, RP1L1, RPH3A, RPL13, RPL13A, RPL18A, RPL36, RPL8, RPLP1, RPLP2, RPRM, RPS15, RPS2, RPS28, RPUSD1, RRM2, RSPH1, RSPH14, RSPO2, RTN1, RTN4RL1, RTN4RL2, RUMY2, RUMY3, RUMY4, RUNDC3A, RUNX1T1, S100A3, S100A9, S1PR4, SAC3D1, SACK1D, SAMD12, SAMD14, SAMD5, SAMD9, SAMD9L, SAP25, SAPCD2, SARDH, SAXO2, SAXO5, SCAMP5, SCAND1, SCD, SCG5, SCGB3A2, SCIN, SCN3B, SCN5A, SCN8A, SCNN1B, SCT, SCUBE1, SCUBE2, SCX, SDC2, SDSL, SEC11C, SEC14L2, SEC14L4, SEC14L5, SELENBP1, SELENOM, SELENOP, SEMA3E, SEMA6B, SERPINA10, SERPINB10, SERPINE1, SERPING1, SEZ6L, SFRP2, SFRP4, SFTPD, SGO1, SH2D4A, SH3BGRL2, SH3GL3, SH3RF2, SH3TC1, SHANK3, SHARPIN, SHBG, SHC2, SHC3, SHCBP1, SHD, SHF, SHISA9, SHOX2, SIGIRR, SIGLEC1, SIGLEC12, SIM2, SIVA1, SKA1, SKA3, SLC12A8, SLC12A9, SLC14A2, SLC15A3, SLC16A10, SLC16A11, SLC18A1, SLC18A2, SLC1A6, SLC22A16, SLC22A3, SLC22A9, SLC24A3, SLC25A37, SLC25A39, SLC26A8, SLC27A1, SLC27A2, SLC27A5, SLC2A5, SLC2A6, SLC33A2, SLC35D3, SLC35F2, SLC38A5, SLC39A4, SLC39A5, SLC47A1, SLC4A11, SLC67A1, SLC6A4, SLC6A8, SLC8A2, SLC8A3, SLCO1A2, SLCO2A1, SLCO2B1, SLCO4A1, SLCO5A1, SLFN14, SLFN5, SMC2, SMCO2, SMIM10, SMIM24, SMIM5, SMOC1, SMOX, SMTN, SMTNL1, SNAPC2, SNCG, SOAT2, SORBS3, SOX5, SPACA3, SPAG5, SPAG6, SPATA31C2, SPATS2, SPC24, SPDEF, SPDYC, SPESP1, SPIC, SPINK4, SPMIP5, SPNS3, SPRY1, SPX, SRGAP1, SRL, SRMS, SRPX2, SRRM4, SRSF12, SSC4D, SSNA1, SSPN, ST8SIA5, STAB2, STBD1, STEAP2, STIL, STK32C, STMN3, STON2, STRIP2, STXBP6, SUCNR1, SUV39H2, SVEP1, SYCE1L, SYN1, SYN2, SYT13, SYT16, SYT17, SYT7, SYTL4, TAAR1, TACSTD2, TAF4B, TAF7L, TAGAP, TAGLN, TANC1, TARM1, TAS2R5, TBX5, TCAP, TCEAL9, TCF19, TCN1, TCN2, TDRD15, TDRD6, TDRP, TEDC1, TEDC2, TEK, TELO2, TEX101, TEX13C, TEX15, TEX2, TEX29, TEX9, TG, TGFB1I1, TGIF1, TGM3, TGM7, THAP7, THBS2, THSD7A, TICRR, TIMP3, TIPE3, TJP1, TK1, TLL2, TLN2, TMC1, TMC5, TMC7, TMEM119, TMEM130, TMEM132D, TMEM134, TMEM161A, TMEM191B, TMEM191C, TMEM213, TMEM217, TMEM233, TMEM238, TMEM255A, TMEM255B, TMEM272, TMEM52B, TMEM72, TMEM74, TMEM92, TMEM98, TMPRSS2, TMPRSS4, TMPRSS9, TMSB15A, TMT1B, TMUB1, TNC, TNF, TNFAIP3, TNFRSF12A, TNFRSF13B, TNFRSF17, TNFRSF19, TNFRSF6B, TNFRSF8, TNNC2, TNNI2, TNNI3, TOM1L1, TOP2A, TOX2, TP53I13, TPD52, TPGS1, TPO, TPPP3, TPRN, TPST1, TPX2, TRABD, TRAM2, TRAPPC3L, TRAPPC6A, TREML1, TREX2, TRHDE, TRIM10, TRIM22, TRIM5, TRIM55, TRIM58, TRIM6, TRIM67, TRIM69, TRMT61A, TRMT9B, TROAP, TRPC6, TRPM1, TRPM4, TRPM6, TRPV3, TRPV5, TSC22D1, TSHR, TSPAN12, TSPAN4, TSPAN9, TSPO, TSPO2, TSSC4, TSSK4, TTC7B, TTC9, TTK, TTLL7, TUBA8, TUBB1, TULP1, TVP23C-CDRT4, TWF2, TYMP, TYMS, TYRO3, UBALD1, UBE2C, UBQLNL, UCHL1, UHRF1, UNC13C, UNC79, UPK1A, UPK3A, USP18, USP43, UTS2R, VEGFB, VEGFC, VEPH1, VMO1, VNN1, VPREB3, VPS51, VSIG10, VSIG10L, VSIG2, VSTM2L, VSTM5, VWCE, VWF, WASF1, WASF3, WDHD1, WDR62, WEE1, WFDC1, WLS, WNK2, WNK4, WNT11, WNT6, WNT7B, WSCD1, WSCD2, XAF1, XIRP2, XK, XKR3, XKR4, XKR5, XRN1, ZBED2, ZBTB10, ZBTB16, ZBTB21, ZBTB32, ZBTB7C, ZC2HC1B, ZC3HAV1L, ZCCHC12, ZCCHC2, ZDHHC1, ZDHHC19, ZFHX2, ZFHX4, ZFPM2, ZG16B, ZNF14, ZNF165, ZNF214, ZNF215, ZNF239, ZNF284, ZNF304, ZNF358, ZNF367, ZNF385A, ZNF414, ZNF419, ZNF462, ZNF521, ZNF524, ZNF540, ZNF543, ZNF547, ZNF563, ZNF571, ZNF579, ZNF597, ZNF607, ZNF676, ZNF684, ZNF703, ZNF704, ZNF705A, ZNF716, ZNF775, ZNF835, ZNF837, ZNHIT2, ZP1, ZP2, ZWINT

Column: JMV-95-0-s001.xlsx-Table_S9-Unnamed_1
Caption: from patients with COVID‐19, published between December 2019 and January 2021 (Supporting Information: Table **Si**)  Supporting information  Click here for additional data file
Genes (49): CAMK2A, CARM1, CCNA1, CCNA2, CCNB1, CCNE1, CCNE2, CDC25A, CDC25C, CDC45, CDC6, CDK1, CDK2AP2, CDK4, CDKN1A, CDKN1B, CDKN2A, CDKN2C, CDKN3, CDT1, CHEK1, CNOT12, CRADD, E2F1, E2F4, E2F7, E2F8, FAM107A, FBXO5, GADD45A, GTSE1, KLF4, MYC, ORC1, PCBP4, PHB2, PKD1, PLK2, PRMT1, PRMT2, RAD51, RCC1, RGCC, RPL26, RRM2, TFDP1, TRIAP1, TYMS, WEE1

Column: JMV-95-0-s001.xlsx-Table_S9-Unnamed_6
Caption: from patients with COVID‐19, published between December 2019 and January 2021 (Supporting Information: Table **Si**)  Supporting information  Click here for additional data file
Genes (64): AURKB, BABAM1, CCNA2, CCNB1, CCNB2, CDC25A, CDC25C, CDC6, CDK1, CDK4, CDK5RAP3, CDKN1A, CENPF, CEP290, CEP70, CETN2, CHEK1, CLSPN, DCTN2, DCTN3, DTL, DYNLL1, FBXO5, FOXM1, GTSE1, HAUS4, HAUS5, HMGA2, HMMR, HSP90AA1, MELK, NABP2, NEK10, NEK2, NES, NINL, NOP53, ODF2, ORC1, PCNT, PLK1, PPP2R1A, PSMA7, PSMB1, PSMB10, PSMB3, PSMB4, PSMB5, PSMB6, PSMC3, PSMC5, PSMD13, RBX1, SSNA1, STOX1, TAOK2, TICRR, TPX2, TUBA1A, TUBB4B, WEE1, YWHAG, ZFYVE19, ZNF830

Column: JMV-95-0-s001.xlsx-Table_S9-Unnamed_11
Caption: from patients with COVID‐19, published between December 2019 and January 2021 (Supporting Information: Table **Si**)  Supporting information  Click here for additional data file
Genes (31): AURKB, BUB1B, CCNB1, CDC20, CDC45, CDC6, CDK5RAP3, CDT1, CENPF, CHEK1, CLSPN, E2F1, EME1, KLHL22, MAD1L1, MAD2L1, MUS81, NABP2, NDC80, NEK11, ORC1, PLK1, PLK2, RAD9A, TICRR, TRIP13, TTK, WEE1, ZFYVE19, ZNF830, ZWINT
